Paper: PMC12405907
Source: Rummagene, which extracts columns of genes from supplementary tables. Genes are given as human symbols even where the study used another organism, and not in the table's order.

Column: mmc1.docx-0-Gene
Genes (7): ABCB1, ABCC1, ABCG2, SLC22A1, SLC22A2, SLC22A3, SLCO1B1
